Paper: PMC8298514 (part 1 of 8)
Source: Rummagene, which extracts columns of genes from supplementary tables. Genes are given as human symbols even where the study used another organism, and not in the table's order.

Column: 41467_2021_24813_MOESM6_ESM.xlsx-AllSample_DiffPeaks_Specific_en-Group
Caption: n = 985, G2 (LNC-specific gain; n = 837), G3 (common gain; n = 197**4**)  Supplementary Data 4
Genes (5): BAG6, C6orf47, CLIC1, GPANK1, PRB3

Column: 41467_2021_24813_MOESM12_ESM.xlsx-Fig_S11a_active_H3K27ac-Symbol; 41467_2021_24813_MOESM12_ESM.xlsx-Fig_S11a_active_expression-Symbol
Caption: proteoglycans, chemokine signaling, transcriptional misregulation, Rap1 signaling, and other pathways in cancer (Supplementary Fig. **10**)  Supplementary Data 10
Genes (126): ADAM19, ADORA2A, ANKRD44, ANXA6, APBB1IP, ARHGAP15, ARHGAP25, ARHGDIB, ARHGEF6, ARRDC4, ATP2A3, ATP6V0E2, BCL2, BCL2L11, BIN2, C5AR2, CALHM2, CCDC170, CCL5, CCR2, CCR6, CD180, CD2, CD37, CD6, CELF2, CIAO2A, CLDN3, CST7, CYFIP2, CYTIP, DOCK10, DOCK2, ELMO1, EOMES, EVI2B, FAM78A, FBLN7, FCRL3, FGD3, FGF13, FOXO1, GALM, GPR132, GPR155, HHEX, HLA-DOA, HLA-DRA, ICAM2, ID2, IFNAR2, IKZF1, IL16, INPP4A, INPP5D, IQSEC1, ITK, KIF21B, KLHL6, KMO, KRABD4, LIME1, LRP2BP, LRRK1, MAP3K10, MGAT4A, MGAT5, MS4A1, PARP1, PDCD1, PDE3B, PIK3R5, PIP4K2A, PLAAT4, PLIN2, POU2F2, PPP1R16B, PREX1, PRKCQ, PTGIR, PTPRC, RAB8B, RAC2, RAPGEF1, RASGRP3, RCSD1, RGS1, RHOH, RILPL2, SARDH, SCML4, SELL, SIRPG, SKAP1, SLAMF1, SLAMF6, SLFN12L, SMAP2, SORL1, SP4, SPOCK2, SRGAP3, SSH2, ST6GAL1, STK10, STK17B, STK4, TAGAP, TBC1D1, TBC1D2B, TBX21, THEM4, TLR10, TMEM204, TMSB4X, TNFSF8, TRAF3IP3, TRANK1, TSPAN15, UBASH3A, WDFY4, WDR81, ZBTB32, ZFHX3, ZHX2, ZNF831

Column: 41467_2021_24813_MOESM12_ESM.xlsx-Fig_S11b_inactive_H3K27ac-Symbol; 41467_2021_24813_MOESM12_ESM.xlsx-Fig_S11b_inactive_expression-Symbol
Caption: proteoglycans, chemokine signaling, transcriptional misregulation, Rap1 signaling, and other pathways in cancer (Supplementary Fig. **10**)  Supplementary Data 10
Genes (38): AKAP6, ALAS1, AMACR, BDKRB1, BDKRB2, BZW1, CH25H, DHX29, DUOX2, EHBP1, ETS2, FOXF2, FRRS1, GSTA4, HEPHL1, HS3ST1, IL20RB, IPPK, LCN2, LGALSL, LGR4, LRRC1, MAPK6, MCU, MT1X, MTUS1, NCKAP5, NDRG1, NFKBIA, PLS3, PRKCZ, RAB18, RCOR1, RPP40, SCUBE1, SHB, SMURF1, SPIN4

Column: 41467_2021_24813_MOESM15_ESM.xlsx-EC_vs_Nor_Diff_SE_gene_exp-Symbol
Caption: of high-confidence altered SEs were identified (Supplementary Fig. 12f). As shown in Supplementary Figs. **13**  Supplementary Data 13
Genes (248): A4GALT, ABLIM1, ACBD5, ADAM8, AGTRAP, AHDC1, AHNAK, AHNAK2, AMOTL2, ANG, ANO1, ARF6, ARHGEF10L, ATF4, ATP2C1, ATP5F1D, ATP8B1, AZIN1, BCL2L14, BMAL2, BMF, BRD2, C10orf105, C1orf116, C6orf132, C9orf50, CASZ1, CBX3, CCDC12, CCDC57, CCDC85C, CCND1, CCR3, CD34, CD44, CD74, CD82, CHST11, CITED2, CLDN4, COTL1, CRYAA, CSNK1E, CTNND1, CTSD, CTSZ, CTTN, CUEDC1, CWH43, CXCR4, CYP24A1, CYTIP, DAD1, DDX6, DGLUCY, DNAJB6, DSP, DUSP2, EEIG1, EHF, EMP1, EN1, EPHA2, ERRFI1, ESYT2, FADD, FAM20C, FAM78A, FBXL14, FCGR3A, FGF19, FGF3, FJX1, FMNL1, FNDC3B, FOXA1, FOXP1, FRAT1, FSCN1, GATA5, GATD3, GNAI2, GNAS, GPT2, GRAMD1A, GTF2IRD2B, H3C14, H6PD, HAAO, HCST, HK2, HMGA1, HSP90AA1, HSPE1-MOB4, ID2, IGF2BP3, IL4R, IMPA2, IQSEC1, IRX4, IRX5, ITGA5, ITGB7, ITPRIP, JADE2, KHDRBS2, KLF3, KLF5, KLHL21, KRTAP5-10, LDLR, LGALS7B, LHFPL7, LIMS1, LITAF, LMNA, LONRF1, LSP1, LTO1, LY6D, LYST, MALL, MAML3, MAP3K1, MAP3K14, MAST4, MAT2B, MCF2L, MFHAS1, MRPL33, MRPL37, MRPS18B, MST1R, MYEOV, MYO18A, MYOF, NCF2, NDST1, NEK6, NFIC, NFIX, NIBAN2, NNMT, NR1D1, NRP2, OSM, OVOL1, PAX9, PDCD4, PDE4B, PDGFRA, PEDS1, PHF19, PHYHD1, PISD, PLLP, PLXNB2, PMEPA1, PPM1F, PROC, PSCA, PSMA6, PTPN7, PWWP2B, PYGB, RALGDS, RAPGEF1, RAPGEF5, RASSF2, REXO1, RFX2, RHOH, RNF19A, RNF223, ROCK1, RPL35, RREB1, RUNX1, RUNX3, SBNO2, SDC1, SDC4, SELPLG, SEMA3F, SGMS1, SH3GL1, SIM2, SIRPA, SLA, SLC12A7, SLC1A2, SLC22A23, SLC35F6, SLC7A1, SLC7A5, SMAP2, SMARCA2, SMURF1, SNX33, SOCS1, SOCS3, SOX9, SPHK1, SPIN4, SPNS2, SPSB1, SRGN, SSC4D, ST3GAL4, ST6GALNAC6, STK10, STN1, STX16, SYNCRIP, SYPL1, TBCD, TBX3, TENT5B, TFAP2B, THEMIS2, THRA, THSD4, TMBIM1, TMEM238L, TOB1, TPCN1, TPCN2, TRAF3IP3, TREX1, TRIOBP, TRMT44, TSHZ2, TTC9, VAV2, VDAC2, VPS37B, WASF2, WDR74, WIPF1, ZBTB7C, ZC3HAV1, ZFP36L1, ZFP36L2, ZNF213, ZNF267, ZNF395, ZNF526, ZXDA

Column: 41467_2021_24813_MOESM15_ESM.xlsx-LNC_vs_Nor_Diff_SE_gene_exp-Symbol
Caption: of high-confidence altered SEs were identified (Supplementary Fig. 12f). As shown in Supplementary Figs. **13**  Supplementary Data 13
Genes (291): ADAP1, ADM, AHDC1, AHNAK, AHNAK2, AKNA, ANG, ANO1, ANXA1, AOPEP, ARHGAP9, ARHGEF1, ARHGEF10L, ARID5A, ATF4, ATN1, ATP2C1, ATP8B1, BAG3, BCL2, BCL2L14, BDKRB2, BOC, BRD2, C6orf132, CAPZB, CASZ1, CCDC12, CCDC57, CCDC85C, CCDC88C, CCND1, CCR3, CCR6, CD2, CD34, CD44, CD5, CD74, CD82, CDC42EP1, CDC42SE2, CDH1, CDK5R1, CEBPA, CEBPD, CELF2, CHLSN, CHST11, CIITA, CITED2, CLDN4, CNBP, COTL1, CSNK1A1, CSNK1E, CTBP2, CTNNBIP1, CTSD, CTSZ, CUEDC1, CXCR4, CYTIP, DAD1, DGLUCY, DNMT3A, DSP, DUSP2, EDAR, EML4, EMP1, EN1, EPB41L1, EPHA2, EPPK1, ESYT2, ETS2, FADD, FAM117A, FAM20C, FAM78A, FCGR2A, FCMR, FGD3, FGF19, FGF3, FKBP5, FMNL1, FNDC3B, FOXP1, FRAT1, FSCN1, FYB1, GATD3, GFOD1, GNAI2, GNAS, GPR132, GPRIN3, GPT2, GRHL2, GSN, H6PD, HAAO, HCST, HDGF, HLA-DMA, HLA-DOA, HLA-DRB1, HMGA1, HOXA2, HSPG2, IGF2BP3, IKZF1, IL10RA, IL16, IL1RN, IMPA2, INTS1, IQSEC1, ITPR3, JAG1, JARID2, KLF2, KLF3, KLF5, KLF9, KLHL21, KLHL6, KRTAP5-10, LAPTM5, LBH, LDHA, LDLR, LGALS3, LIMS1, LMNA, LMO4, LONRF1, LSP1, LTO1, LYST, LZTS2, MAML3, MAP3K14, MAPKBP1, MAST4, MAT2B, MEIS1, MFHAS1, MINK1, MMP25, MOB3A, MRPL37, MRPS18A, MST1R, MTUS1, MUC4, MYEOV, MYO18A, MYOF, NCF2, NCLN, NDST1, NFIB, NFIC, NFIX, NIBAN2, NNMT, NOL4L, NR1D1, ORAI2, OVOL1, PAQR7, PAX5, PDCD4, PDLIM4, PEDS1, PERP, PHF19, PISD, PLEKHG3, PLEKHG6, PLLP, PLXNB2, PMEPA1, POTEA, PPL, PPM1F, PRKAR1B, PSCA, PSMA6, PSMC4, PTPN7, PVRIG, PWWP2B, RAB11FIP4, RASA3, RASSF2, RCSD1, RELT, RESF1, REXO1, RFX2, RHOH, RND3, RNF166, RREB1, RUNX3, S100A9, SACK1D, SACK1G, SBNO2, SDC1, SDC4, SELPLG, SEMA3F, SETD1B, SFN, SH3GL1, SHANK2, SHB, SIM2, SIPA1L3, SKIDA1, SLA, SLAMF1, SLC12A7, SLC22A23, SLC35F6, SLC44A2, SLC45A4, SLC7A1, SLC7A5, SMAP2, SMCHD1, SMURF1, SNX33, SOCS1, SOCS3, SORL1, SPIDR, SPIN4, SPINT2, SPOCK2, SQSTM1, SRGN, ST3GAL1, STK10, STK17B, STN1, TAGAP, TCF7, TENT5B, TFAP2B, THRA, THSD4, TMBIM1, TMC6, TMCC2, TMEM121, TMEM238L, TMSB10, TNFRSF13C, TOB1, TPCN1, TRA2B, TRAF3IP3, TREX1, TRIM29, TRIOBP, TRMT44, VDAC2, VEGFA, VPS37B, WASF2, WIPF1, ZBTB7A, ZBTB7C, ZC3H12D, ZC3HAV1, ZFHX3, ZFP36L1, ZNF213, ZNF395, ZNF462, ZNF526, ZNF703, ZNF831, ZSWIM4, ZXDA

Column: 41467_2021_24813_MOESM15_ESM.xlsx-LNC_vs_EC_Diff_SE_gene_exp-Symbol
Caption: of high-confidence altered SEs were identified (Supplementary Fig. 12f). As shown in Supplementary Figs. **13**  Supplementary Data 13
Genes (84): ADCY7, ADM, AGTRAP, AHDC1, ANO1, AOPEP, ARHGAP9, ARHGEF1, ATN1, BCL2, BMAL2, CCND2, CD44, CDK5R1, CDKN2C, CEBPD, COTL1, CTBP2, CXCR4, DAD1, DNMT3A, EGLN2, EHD1, FAAP20, FAM117A, FAM78A, FCMR, FGD3, FOXA1, FSCN1, GFOD1, HLA-DOA, HSPG2, IER5L, IKZF1, IL16, IL1R2, KBTBD2, KLF2, KLHL6, LRP5, LTO1, LZTS2, MEIS1, MYEOV, NFIB, NSMCE1, ORAI2, PAX5, PDGFRA, PLEKHF1, POTEA, PPM1F, PRKAR1B, PSCA, PSMC4, PTPN7, PVRIG, RAB11FIP4, RCSD1, RESF1, RHOH, RND3, RUNX1, SACK1D, SEMA4C, SFN, SIAH2, SIPA1L3, SLAMF1, SLC44A2, SMCHD1, SOX2, SOX4, SPIN4, SPINT2, ST3GAL1, ST6GALNAC6, TMEM121, TNFRSF13C, TNRC18, TP73, TUBA1C, ZC3H12D

Column: 41467_2021_24813_MOESM14_ESM.xlsx-EC_vs_Nor-SYMBOL
Caption: The heterogeneity and variance of SEs in clinical sample profiling (Supplementary Fig. **12**)  Supplementary Data 12
Genes (811): A4GALT, ABCC1, ABHD17A, ABLIM1, ABLIM2, ABR, ACAA1, ACBD5, ACSS1, ACTB, ACTG1, ADAM8, ADAP1, ADGRE5, ADM, AGTRAP, AHDC1, AHNAK, AHNAK2, AKIRIN2, AKNA, ALCAM, ALDOA, AMN1, AMOTL2, ANAPC16, ANG, ANKDD1A, ANKRD11, ANKRD44, ANKRD9, ANO1, ANP32B, ANXA2, AOPEP, AP5Z1, APOLD1, AQP3, ARAP1, ARF1, ARF6, ARHGAP25, ARHGAP9, ARHGEF1, ARHGEF10L, ARHGEF2, ARHGEF3, ARID1A, ARID2, ARID4B, ARID5A, ARID5B, ARL4C, ARL6IP5, ARRDC2, ATF4, ATL2, ATP1B1, ATP2C1, ATP5F1D, ATP8B1, AZIN1, B4GALT1, B4GALT5, BANP, BCAS4, BCKDK, BCL2, BCL2L14, BCL3, BCL6, BCOR, BDKRB2, BHLHE41, BICD2, BICRAL, BMAL2, BMF, BRD2, BRI3, BTBD19, C10orf105, C1orf116, C6orf132, C6orf62, C9orf50, CA12, CALML3, CAPN12, CAPZB, CASZ1, CBX3, CBX4, CCDC12, CCDC57, CCDC69, CCDC85C, CCDC88C, CCND1, CCND2, CCR3, CCR6, CCR7, CD2, CD34, CD44, CD5, CD74, CD82, CDC25B, CDC42EP1, CDC42EP3, CDC42SE2, CDH1, CDK6, CDKN1B, CDKN2C, CEBPA, CEBPB, CELF2, CELSR1, CFAP126, CFLAR, CHD3, CHIT1, CHLSN, CHST11, CIITA, CISH, CITED2, CITED4, CLCF1, CLCN6, CLDN4, CMIP, CMTM7, CNBP, CNOT12, CNOT6L, COQ8B, COTL1, COX20, CPEB2, CRB2, CRYAA, CRYBG1, CSNK1D, CSNK1E, CSRNP1, CSTB, CTBP2, CTCF, CTNND1, CTSB, CTSD, CTSZ, CTTN, CUEDC1, CWH43, CXCL8, CXCR4, CYP24A1, CYSTM1, CYTH1, CYTIP, DAD1, DBP, DDIT4, DDR1, DDX6, DEF6, DEFB131B, DEGS2, DENND3, DEPP1, DGKA, DGLUCY, DHRS3, DIDO1, DIP2B, DNAJB6, DRC8, DSP, DUSP1, DUSP10, DUSP16, DUSP2, DUSP22, DUSP6, EDAR, EDN2, EEF1A1, EEF2K, EEIG1, EFHD2, EFNA1, EGFL7, EGR3, EHD1, EHF, ELF1, ELF3, ELK3, ELL, EML4, EMP1, EN1, EPAS1, EPB41L1, EPHA2, ERCC1, ERRFI1, ESYT2, ETS1, ETS2, EVA1C, EVL, F11R, FAAP20, FADD, FAM117A, FAM120AOS, FAM20C, FAM78A, FBXL14, FBXL5, FCGR2A, FCGR3A, FCGR3B, FCHSD2, FCMR, FEM1B, FGD3, FGF19, FGF3, FGFR3, FJX1, FKBP5, FMNL1, FMNL3, FNDC3B, FOS, FOSL2, FOXA1, FOXC1, FOXN3, FOXO3, FOXP1, FOXP4, FRAT1, FSCN1, FTH1, FTL, FYB1, FYCO1, FYN, GABARAP, GADD45A, GATA5, GATAD2A, GATD3, GFOD1, GLTP, GLUL, GNA13, GNAI2, GNAS, GPBP1, GPCPD1, GPR132, GPR25, GPRIN3, GPT2, GRAMD1A, GRK2, GRK5, GSN, GTF2I, GTF2IRD2B, H2AC15, H2AC21, H2AC6, H2BC5, H3-3A, H3C14, H6PD, HAAO, HCFC1, HCST, HDAC4, HDAC7, HES1, HIP1, HIVEP2, HK1, HK2, HLA-A, HLA-DMA, HLA-DOA, HLA-DRB1, HLA-E, HMGA1, HNRNPF, HNRNPU, HNRNPUL1, HSP90AA1, HSP90AB1, HSPA1A, HSPA8, HSPB1, HSPE1-MOB4, HSPG2, ID2, ID3, IDH2, IER5, IER5L, IFITM2, IFNGR1, IFNGR2, IGF2BP3, IGF2R, IGSF9, IKZF1, IKZF3, IL10RA, IL16, IL1R2, IL4R, IL6R, IMPA2, ING1, INPP5D, INTS1, IPPK, IQANK1, IQSEC1, IRF1, IRF2, IRF2BPL, IRF6, IRX4, IRX5, ITGA5, ITGA6, ITGB1, ITGB6, ITGB7, ITPKB, ITPR3, ITPRIP, ITPRIPL2, JADE2, JARID2, JUNB, JUP, KAZN, KBTBD2, KCNN4, KDM2A, KDM6B, KHDRBS2, KIRREL1, KLF2, KLF3, KLF5, KLF6, KLF7, KLF9, KLHDC7B, KLHL21, KLHL6, KLLN, KLRK1, KRT78, KRTAP5-10, LAD1, LAMB3, LAPTM5, LARP4B, LASP1, LBH, LBR, LDHA, LDLR, LEPROTL1, LGALS3, LGALS7B, LHFPL7, LHPP, LIMS1, LITAF, LMNA, LMO4, LONRF1, LPCAT1, LRRFIP1, LSP1, LTBP2, LTBR, LTO1, LY6D, LY86, LY9, LYST, LZTS2, MALL, MAML3, MAP2K3, MAP3K1, MAP3K14, MAP3K8, MAPKBP1, MARCKS, MARK2, MAST4, MAT2B, MBD6, MBP, MCF2L, MCL1, MDM4, MED15, MEF2A, MEIS1, MFHAS1, MICALL1, MINK1, MMP14, MMP25, MOB3A, MORC3, MPDU1, MRPL33, MRPL37, MRPS18A, MRPS18B, MSN, MST1R, MUC1, MYEOV, MYH14, MYH9, MYO18A, MYOF, MYZAP, N4BP2L1, NAB2, NAMPT, NARF, NBPF8, NCF2, NCK2, NCLN, NCOA2, NCOR2, NDRG1, NDST1, NEDD9, NEK6, NEK7, NFATC1, NFIB, NFIC, NFIX, NFKBIA, NFKBIZ, NFX1, NIBAN2, NINJ1, NINJ2, NLRC5, NNMT, NOD2, NOL4L, NR1D1, NR3C1, NR4A1, NR4A2, NRARP, NRP2, OGDH, ORAI2, OSBPL3, OSM, OVOL1, PAQR7, PAX5, PAX9, PCDH1, PDCD4, PDE4B, PDGFRA, PEDS1, PER1, PER2, PERP, PFN1, PHF19, PHLDA2, PHYHD1, PIEZO1, PIK3IP1, PIK3R5, PISD, PITX1, PKM, PLA2G4E, PLA2G6, PLB1, PLCD3, PLEC, PLEKHG3, PLEKHG6, PLEKHO2, PLLP, PLP2, PLXNB2, PMEPA1, PMVK, PPM1F, PPP1CB, PPP1R15A, PPP1R15B, PPP1R9B, PPP3CC, PPTC7, PRCD, PRDM1, PREP, PREX1, PRKAR1B, PRKCD, PRKD2, PROC, PRXL2B, PSCA, PSMA6, PSMB9, PSMC4, PSTPIP1, PTGER4, PTGES3, PTMA, PTP4A2, PTPA, PTPN1, PTPN7, PTPRC, PTPRJ, PUS10, PVRIG, PWWP2B, PYGB, RAB10, RAB11FIP1, RAB11FIP4, RAC1, RAF1, RAI1, RALGDS, RAP2B, RAPGEF1, RAPGEF5, RARA, RASA3, RASSF1, RASSF2, RASSF5, RBM38, RCSD1, RELT, REXO1, RFX2, RHOB, RHOF, RHOH, RIN2, RIN3, RIPK4, RNASET2, RNF145, RNF166, RNF19A, RNF19B, RNF213, RNF223, RNF44, ROCK1, RPL35, RPS16, RREB1, RTN4, RUNX1, RUNX3, S100A10, S100A11, S100A6, S100P, SACK1D, SACK1F, SACK1G, SBF1, SBNO2, SDC1, SDC4, SEC14L1, SELL, SELPLG, SEMA3F, SEMA4B, SEMA4C, SEMA4D, SEPTIN9, SERP2, SETD1B, SGK1, SGMS1, SH2D6, SH3BGRL3, SH3BP1, SH3GL1, SHANK2, SHB, SIAH2, SIK1, SIM2, SIN3A, SIPA1L3, SIRPA, SLA, SLAMF1, SLC10A6, SLC12A7, SLC1A2, SLC22A23, SLC25A37, SLC25A51, SLC35F6, SLC38A1, SLC39A10, SLC43A2, SLC44A2, SLC45A4, SLC6A6, SLC7A1, SLC7A5, SLC9A8, SMAD3, SMAD7, SMAP2, SMARCA2, SMCHD1, SMURF1, SNX33, SNX5, SOCS1, SOCS3, SOD2, SORL1, SOX4, SOX9, SP1, SP2, SP3, SPEN, SPHK1, SPIN4, SPINT2, SPNS2, SPOCK2, SPSB1, SPTBN1, SQOR, SQSTM1, SRC, SREBF1, SRGN, SRSF3, SSC4D, ST3GAL1, ST3GAL4, ST6GALNAC6, STAG2, STK10, STK17A, STK17B, STK40, STN1, STX10, STX16, SUN1, SUSD6, SYNCRIP, SYPL1, TAGAP, TBC1D10C, TBC1D22A, TBCD, TBL1XR1, TBX3, TCF7, TENT5B, TET3, TFAP2B, TGFA, TGFBR2, TGIF1, THEMIS2, THRA, THSD4, TK2, TLE3, TMBIM1, TMC6, TMCC2, TMEM121, TMEM140, TMEM238L, TMEM63A, TMSB10, TMSB4X, TMX3, TNFAIP2, TNFAIP8, TNFRSF13C, TNFSF10, TNIP1, TNRC18, TNS4, TOB1, TOB2, TP73, TPCN1, TPCN2, TPM4, TRA2B, TRAF3IP3, TRAF4, TRAPPC3, TREX1, TRIB1, TRIB2, TRIM16, TRIM29, TRIM44, TRIM69, TRIM8, TRIOBP, TRMT44, TSC22D2, TSC22D3, TSEN34, TSHZ2, TSPAN14, TTC39C, TTC9, TTLL12, TUBA1C, TWF2, TXNRD1, TYMP, UBALD2, UBE2D3, UBE2H, UBE2R2, UBTF, UPP1, USP3, USP4, USPL1, UXS1, VASP, VAV2, VDAC2, VEGFA, VGLL4, VPS37B, VPS37C, WASF2, WDR74, WIPF1, WSB2, XBP1, YWHAZ, ZBTB1, ZBTB2, ZBTB38, ZBTB7A, ZBTB7B, ZBTB7C, ZC3H12D, ZC3H4, ZC3HAV1, ZDHHC19, ZFAND5, ZFHX3, ZFP36L1, ZFP36L2, ZKSCAN1, ZMIZ1, ZNF213, ZNF267, ZNF395, ZNF526, ZNF648, ZNF710, ZNF787, ZSWIM4, ZXDA, ZYX

Column: 41467_2021_24813_MOESM14_ESM.xlsx-LNC_vs_Nor-SYMBOL
Caption: The heterogeneity and variance of SEs in clinical sample profiling (Supplementary Fig. **12**)  Supplementary Data 12
Genes (742): A4GALT, ABCC1, ABHD17A, ABLIM2, ABR, ACAA1, ACBD5, ACTB, ACTG1, ADAM8, ADAP1, ADCY7, ADGRE5, ADGRG1, ADM, AGTRAP, AHDC1, AHNAK, AHNAK2, AKIRIN2, AKNA, ALCAM, ALDOA, AMN1, AMOTL2, ANAPC16, ANG, ANKDD1A, ANKRD44, ANO1, ANP32A, ANP32B, ANXA1, ANXA2, AOPEP, AP5Z1, ARAP1, ARF1, ARF6, ARHGAP23, ARHGAP25, ARHGAP9, ARHGEF1, ARHGEF10L, ARHGEF2, ARHGEF3, ARID1A, ARID2, ARID4B, ARID5A, ARID5B, ARL4C, ARL6IP5, ARRB1, ARRDC2, ATF4, ATF7IP, ATN1, ATP2B4, ATP2C1, ATP5F1D, ATP8B1, AZIN1, B4GALNT3, B4GALT1, BAG3, BCAS4, BCKDK, BCL2, BCL2L1, BCL2L14, BCL3, BCL6, BCOR, BDKRB2, BICD2, BMF, BOC, BRD2, BTBD19, C6orf132, C6orf62, C9orf50, CA12, CALML3, CAPZB, CASZ1, CBX3, CBX4, CCDC12, CCDC57, CCDC69, CCDC85C, CCDC88C, CCND1, CCND2, CCR3, CCR6, CD2, CD300A, CD34, CD44, CD5, CD74, CD82, CD9, CDC42EP1, CDC42EP3, CDC42SE2, CDH1, CDK13, CDK5R1, CEBPA, CEBPB, CEBPD, CELF2, CELSR2, CFAP126, CFLAR, CHIT1, CHLSN, CHST11, CIITA, CITED2, CITED4, CLCF1, CLDN1, CLDN4, CLK1, CLTB, CMIP, CMTM7, CNBP, CNOT12, CNOT6L, COTL1, CPEB2, CRB2, CRYAA, CRYBG1, CSNK1A1, CSNK1D, CSNK1E, CSTB, CTBP2, CTCF, CTNNBIP1, CTNND1, CTSB, CTSD, CTSZ, CUEDC1, CWH43, CXCL8, CXCR4, CYP24A1, CYSTM1, CYTH1, CYTIP, DAB2IP, DAD1, DBN1, DBP, DDIT4, DDR1, DDX6, DEF6, DEFB131B, DEGS2, DENND2D, DENND3, DGKA, DGLUCY, DHRS3, DIDO1, DIP2B, DNAJB1, DNAJB6, DNMT3A, DSP, DTX2, DUSP1, DUSP10, DUSP16, DUSP2, DUSP22, DUSP6, EDAR, EDN2, EDN3, EEIG1, EFHD2, EFNA1, EGLN2, EGR3, EHD1, EHF, ELF3, ELL, EML4, EMP1, EN1, EPAS1, EPB41L1, EPHA2, EPPK1, ERCC1, ERF, ERRFI1, ESYT2, ETS1, ETS2, EVA1C, FAAP20, FADD, FAM107B, FAM117A, FAM20C, FAM78A, FASN, FBLN1, FBXL14, FBXL5, FCGR2A, FCGR3A, FCGR3B, FCHSD2, FCMR, FEM1B, FGD3, FGF19, FGF3, FGFR3, FKBP5, FLOT1, FMNL1, FMNL3, FNDC3B, FOS, FOSL2, FOXA1, FOXN3, FOXP1, FOXP4, FRAT1, FSCN1, FYB1, FYCO1, FYN, GABARAP, GADD45A, GATAD2A, GATD3, GFOD1, GLUL, GNA13, GNAI2, GNAS, GPC1, GPCPD1, GPR132, GPR25, GPRIN3, GPT2, GRHL2, GRHL3, GSN, GTF2I, GTF2IRD1, GTF2IRD2B, H2AC6, H2AC7, H2BC5, H3C14, H6PD, HAAO, HCFC1, HCST, HDAC4, HDAC7, HDGF, HIP1, HIVEP2, HK1, HK2, HLA-A, HLA-C, HLA-DMA, HLA-DOA, HLA-DRB1, HLA-E, HMGA1, HNRNPU, HOXA2, HSP90AA1, HSP90AB1, HSPA1A, HSPA8, HSPE1-MOB4, HSPG2, ID2, ID3, IER5, IER5L, IFFO1, IFITM3, IFNGR2, IGF2BP3, IGSF9, IKZF1, IKZF3, IL10RA, IL16, IL1RN, IL4R, IL6R, IMPA2, ING1, INPP5D, INTS1, IQSEC1, IRAK2, IRF1, IRF2, IRF6, ISG20, ITGB1, ITPKB, ITPR3, ITPRIP, ITPRIPL2, JAG1, JARID2, JUNB, KAZN, KBTBD2, KCNN4, KDM2A, KHDRBS2, KLF10, KLF2, KLF3, KLF5, KLF7, KLF9, KLHDC7B, KLHL21, KLHL6, KLLN, KRT78, KRTAP5-10, LAD1, LAPTM5, LASP1, LBH, LBR, LDHA, LDLR, LEPROTL1, LGALS3, LHFPL7, LHPP, LIMK2, LIMS1, LITAF, LMNA, LMO4, LONRF1, LPCAT1, LRP5, LSP1, LTBP2, LTBR, LTO1, LY6D, LY86, LY9, LYL1, LYST, LZTS2, MALL, MAML3, MAP2K3, MAP3K1, MAP3K14, MAP3K8, MAPKBP1, MARK2, MAST4, MAT2B, MBP, MDM4, MED15, MEF2A, MEIS1, MFHAS1, MICALL1, MINK1, MLLT11, MMP14, MMP25, MOB3A, MORC3, MPDU1, MRPL37, MRPS18A, MRPS18B, MSN, MST1R, MTUS1, MUC4, MXD1, MYC, MYEOV, MYH14, MYO18A, MYOF, N4BP2L1, NAP1L4, NARF, NBPF10, NCF2, NCK2, NCLN, NCOA2, NCOR2, NDRG1, NDST1, NECTIN1, NECTIN4, NEK7, NFATC1, NFIB, NFIC, NFIX, NFKBIZ, NIBAN2, NINJ1, NINJ2, NIPBL, NLRC5, NNMT, NOL4L, NOTCH2, NR1D1, NR3C1, NR4A1, NUMA1, OGDH, ORAI2, OSM, OVOL1, PAQR7, PAX5, PBX2, PCDH1, PDCD4, PDE4B, PDLIM4, PEDS1, PERP, PGAM1, PHF19, PHLDA2, PHLDB2, PHYHD1, PIEZO1, PIK3R5, PIM3, PISD, PLEKHG3, PLEKHG6, PLLP, PLXNB2, PMEPA1, PNRC1, POTEA, PPIF, PPL, PPM1F, PPP1CB, PPP1R15A, PPTC7, PRCD, PREP, PREX1, PRKAR1B, PRKD2, PROC, PRXL2B, PSCA, PSMA6, PSMB9, PSMC4, PSTPIP1, PTGER4, PTGES3, PTK2B, PTMA, PTPN1, PTPN7, PTPRC, PTPRF, PTPRJ, PUS10, PVRIG, PWWP2B, QTGAL, RAB10, RAB11FIP1, RAB11FIP4, RAC1, RAF1, RALGDS, RAP2B, RAPGEF1, RAPGEF5, RASA3, RASSF1, RASSF2, RASSF5, RBM38, RBM39, RCSD1, RELT, RESF1, REXO1, RFX2, RHOB, RHOF, RHOH, RIN2, RIN3, RIPK4, RNASET2, RND3, RNF166, RNF19A, RNF213, RNF223, RNF44, RNPEPL1, RPL35, RREB1, RTN4, RUNX1, RUNX3, S100A10, S100A2, S100A6, S100A9, S100P, SACK1D, SACK1G, SAP30BP, SBF1, SBNO2, SDC1, SDC4, SELL, SELPLG, SEMA3F, SEMA4C, SEMA4D, SETD1B, SFN, SH3BGRL3, SH3GL1, SH3TC1, SHANK2, SHB, SIAH2, SIK1, SIM2, SIN3A, SIPA1L3, SIRPA, SKIDA1, SLA, SLAMF1, SLC12A7, SLC22A23, SLC25A25, SLC25A51, SLC35E1, SLC35F6, SLC38A1, SLC39A10, SLC44A2, SLC45A4, SLC6A6, SLC7A1, SLC7A5, SLC9A8, SMAD3, SMAP2, SMARCA2, SMCHD1, SMURF1, SNX33, SNX5, SOCS1, SOCS3, SORL1, SOS1, SP2, SPHK1, SPIDR, SPIN4, SPINT2, SPNS2, SPOCK2, SPTBN1, SQSTM1, SRC, SREBF1, SRGN, SSC4D, SSH1, ST3GAL1, ST3GAL4, ST6GAL1, STAG2, STK10, STK17A, STK17B, STK24, STK40, STN1, SUSD6, SVIL, SYNCRIP, SYNPO, SYPL1, TACSTD2, TAF1B, TAGAP, TBC1D10C, TBC1D14, TCF7, TENT5B, TET3, TFAP2B, TGFBR2, THEMIS2, THRA, THSD4, TK2, TLE3, TMBIM1, TMC6, TMCC2, TMEM121, TMEM134, TMEM140, TMEM17, TMEM238L, TMEM63A, TMSB10, TMSB4X, TMX3, TNFAIP8, TNFRSF13C, TNFSF10, TNRC18, TNS4, TOB1, TOB2, TOM1, TP73, TPCN1, TPM4, TRA2B, TRAF3IP2, TRAF3IP3, TRAF4, TRAPPC3, TREX1, TRIB1, TRIB2, TRIM29, TRIM44, TRIM69, TRIM8, TRIOBP, TRMT44, TSC22D3, TSEN34, TSHZ2, TSPAN14, TTC39C, TTLL12, TUBA1C, TWF2, TXNIP, TXNRD1, TYMP, UBALD2, UBE2D3, UBE2H, UBE2R2, UBTF, USP3, USP4, USP6NL, UXS1, VASP, VAV2, VDAC2, VEGFA, VPS37B, WASF2, WIPF1, WSB2, ZBTB1, ZBTB2, ZBTB38, ZBTB7A, ZBTB7B, ZBTB7C, ZC3H12D, ZC3HAV1, ZDHHC19, ZFAND5, ZFHX3, ZFP36L1, ZFP36L2, ZKSCAN1, ZMIZ1, ZNF213, ZNF267, ZNF395, ZNF462, ZNF526, ZNF703, ZNF710, ZNF750, ZNF787, ZNF831, ZSWIM4, ZXDA, ZYX

Column: 41467_2021_24813_MOESM14_ESM.xlsx-LNC_vs_EC-SYMBOL
Caption: The heterogeneity and variance of SEs in clinical sample profiling (Supplementary Fig. **12**)  Supplementary Data 12
Genes (584): A4GALT, ABCC1, ABHD17A, ABR, ACBD5, ACTB, ADAM8, ADAP1, ADCY7, ADGRE5, ADGRG1, ADM, AGTRAP, AHDC1, AKNA, ALCAM, ALDOA, AMOTL2, ANG, ANKRD11, ANKRD44, ANKRD9, ANO1, ANP32A, ANXA1, ANXA11, AOPEP, AP5Z1, ARAP1, ARF1, ARF6, ARHGAP25, ARHGAP9, ARHGEF1, ARHGEF10L, ARHGEF3, ARID1A, ARID5A, ARL4C, ARRB1, ARRDC2, ATL2, ATN1, ATP5F1D, ATP8B1, AZIN1, B4GALNT3, B4GALT1, B4GALT5, BAG3, BAIAP2, BANP, BCAS4, BCL11A, BCL11B, BCL2, BCL2L1, BCL3, BCOR, BMAL2, BMF, BRI3, C10orf105, C1orf116, C6orf132, C6orf62, C9orf50, CA12, CALML3, CAPN12, CAPZB, CBX3, CBX4, CCDC57, CCDC69, CCDC85C, CCND2, CCR3, CCR6, CCR7, CD2, CD300A, CD34, CD44, CD5, CD63, CD74, CD82, CDC42EP1, CDC42SE2, CDH1, CDK13, CDK5R1, CDKN2C, CEBPB, CEBPD, CELF2, CELSR1, CFAP126, CFLAR, CHIT1, CHLSN, CIC, CIITA, CITED2, CLCN6, CLDN1, CLDN4, CLXN, CMIP, CMTM7, CNOT12, COTL1, CRB2, CRTC2, CRYAA, CRYBG1, CSNK1A1, CSNK1D, CSRP1, CSTB, CTBP2, CTCF, CTDSP2, CTNNBIP1, CXCR4, CYTIP, DAD1, DBN1, DDIT4, DDR1, DDX3X, DDX6, DEF6, DEGS2, DENND2D, DEPP1, DGKA, DGLUCY, DHRS3, DIP2B, DNMT3A, DSG3, DSP, DTX2, DUSP2, DUSP22, EDAR, EDN2, EEF1A1, EEIG1, EGFL7, EGLN2, EGR3, EHD1, EHD3, ELF1, ELK3, ELL, EML4, EMP1, EPAS1, EPB41L1, EPPK1, ERF, ERRFI1, ESYT2, ETS1, ETS2, EVL, FAAP20, FAM107B, FAM117A, FAM78A, FASN, FBXL14, FBXL5, FCMR, FEM1B, FGD3, FGFR3, FMNL1, FOSL2, FOXA1, FOXC1, FOXO3, FOXP1, FOXP4, FRAT1, FSCN1, FTL, FYB1, FYCO1, FYN, GADD45A, GATAD2A, GFOD1, GLTP, GLUL, GNA13, GPR132, GPR25, GPRIN3, GRHL3, GTF2I, GTF2IRD1, GTF2IRD2B, H2AC21, H2AC6, H2AC7, H2BC5, H3C14, HAAO, HDGF, HES1, HIP1, HIVEP2, HK2, HLA-A, HLA-DMA, HLA-DOA, HLA-DRB1, HNRNPU, HOXA2, HSP90AA1, HSP90AB1, HSPA8, HSPG2, IER5, IER5L, IFFO1, IFFO2, IFITM3, IFNGR1, IFNGR2, IGF2R, IKZF1, IKZF3, IL10RA, IL16, IL1R2, IL1RN, INPP5D, IQSEC1, IRAK2, IRF1, IRF2, IRF2BPL, IRF6, IRX5, ISG20, ITGB1, ITGB6, ITGB7, ITPKB, ITPR3, JADE2, JAG1, JUNB, KBTBD2, KCNN4, KDM2A, KDM6B, KIRREL1, KLF13, KLF2, KLF3, KLF6, KLHL21, KLHL6, KLLN, LAD1, LAG3, LAMB3, LAPTM5, LBH, LBR, LDHA, LEPROTL1, LGALS7B, LHFPL7, LHPP, LIPC, LITAF, LONRF1, LRP5, LRRFIP1, LTO1, LY86, LYL1, LZTS2, MAL, MAML3, MAP3K1, MAP3K14, MAP3K8, MAPKBP1, MAST4, MAT2B, MBP, MCL1, MDM4, MED15, MEF2D, MEIS1, MINK1, MMP14, MNT, MOB3A, MPDU1, MRPL33, MRPL37, MRPS18B, MSN, MUC4, MXD1, MYC, MYEOV, MYH9, MYO18A, MYOF, MYZAP, N4BP2L1, NAB2, NAMPT, NBPF10, NBPF8, NCLN, NCOA2, NCOR2, NDST1, NEDD9, NEK6, NFIB, NFIC, NFIX, NFX1, NIBAN2, NIPBL, NLRC5, NNMT, NOD2, NOL4L, NRP2, OGDH, ORAI2, OSM, PAX5, PAX9, PBDC1, PBX2, PDGFRA, PEDS1, PER1, PER2, PERP, PFN1, PGAM1, PGC, PHF19, PHYHD1, PIK3R5, PIM3, PKM, PKP1, PLA2G4E, PLA2G6, PLB1, PLEKHF1, PLEKHG3, PLLP, PLP2, PMVK, POTEA, POU5F1B, PPIF, PPL, PPM1F, PPP1R15A, PPP1R9B, PPTC7, PRCD, PREX1, PRKAR1B, PROC, PSCA, PSMC4, PSTPIP1, PTMA, PTP4A2, PTPN7, PTPRC, PTPRF, PTPRJ, PUS10, PVRIG, PWWP2B, PYGB, RAB11FIP4, RAB31, RAF1, RALGDS, RAP2B, RAPGEF1, RARA, RASSF1, RASSF5, RCSD1, RELT, RESF1, RFX2, RHOB, RHOH, RIN2, RIN3, RNASET2, RND3, RNF145, RNF19A, RNF19B, RNF44, RNPEPL1, RPL35, RREB1, RTN4, RUNX1, RUNX3, S100A6, SACK1D, SACK1F, SAP30BP, SBF1, SBNO2, SEC14L1, SELL, SELPLG, SEMA4C, SEPTIN9, SERP2, SETD1B, SFN, SGK1, SGMS1, SH2D6, SH3BGRL3, SH3GL1, SH3TC1, SHANK2, SHB, SIAH2, SIK1, SIPA1L3, SLA, SLAMF1, SLC10A6, SLC12A7, SLC22A23, SLC25A25, SLC25A51, SLC35E1, SLC35F6, SLC38A1, SLC39A10, SLC43A2, SLC44A2, SLC45A4, SLC7A1, SLC9A8, SMAD3, SMAD7, SMAP2, SMARCA2, SMCHD1, SMURF1, SNX33, SOD2, SORL1, SOS1, SOX2, SOX4, SOX9, SP1, SP2, SPARC, SPHK1, SPIN4, SPINT2, SPNS2, SPOCK2, SPSB1, SPTBN1, SQOR, SQSTM1, SRSF3, ST3GAL1, ST6GAL1, ST6GALNAC6, STAG2, STK10, STK17A, STK17B, STK40, STN1, STX10, STX16, SYNCRIP, SYPL1, TACSTD2, TAF1B, TAGAP, TBC1D22A, TBCD, TBX3, TCF7, TGFA, TGFBR2, TGIF1, THADA, THEMIS2, TK2, TMCC2, TMEM121, TMEM134, TMEM140, TMEM17, TMSB10, TMSB4X, TNFAIP2, TNFAIP8, TNFRSF13C, TNFSF10, TNIP1, TNRC18, TNS4, TOB1, TOB2, TP73, TPCN2, TPM4, TRA2B, TRAF3IP2, TRAF3IP3, TRAF4, TRAPPC3, TRIB2, TSEN34, TSKU, TUBA1C, TXNIP, TYMP, UBALD2, UBE2D3, UBE2R2, UBTF, UPP1, USP3, USP6NL, UXS1, VGLL4, VPS37B, VPS37C, WASF2, WNT10A, ZBTB2, ZBTB7A, ZBTB7B, ZBTB7C, ZC3H12D, ZC3HAV1, ZDHHC19, ZFP36L1, ZFP36L2, ZKSCAN1, ZMIZ1, ZNF213, ZNF267, ZNF276, ZNF462, ZNF648, ZNF703, ZNF710, ZNF787, ZNF831, ZSWIM4
